Paper: PMC11991793
Source: Rummagene, which extracts columns of genes from supplementary tables. Genes are given as human symbols even where the study used another organism, and not in the table's order.

Column: BMRI2025-2004975.nxml-Table_1-Gene; 2004975.f4.xlsx-Sheet1-Target
Genes (5): ADAMTS14, BDKRB2, FOSL1, PLAUR, TIMP1
